Paper: PMC10215473
Gene lists read by software from the paper's tables and supplementary files (Rummagene). Names were converted to human gene symbols, whatever the organism studied; row order is not kept.

Column: antioxidants-12-01133.nxml--Unnamed_0
Genes (25): ACE AK4 AKR1C3 CES1 CYP24A1 CYP27A1 CYP27B1 CYP2C8 ESR1 FLT1 GC HAMP HNF4A IL10 IL6 MAU2 MBL2 NR1I2 NRP1 SETD2 TNF VCAM1 VDR VEGFA ZHX2

Column: antioxidants-12-01133.nxml--SNPs
Genes (5): CYP27B1 ESR1 MBL2 VDR VEGFA
